Paper: PMC9464399 (part 5 of 5)
Gene lists read by software from the paper's tables and supplementary files (Rummagene). Names were converted to human gene symbols, whatever the organism studied; row order is not kept.

Column: 12872_2022_2841_MOESM3_ESM.xlsx-all_genes-1_d_vs_7_d_down; 12872_2022_2841_MOESM3_ESM.xlsx-IA_1d_vs_7d_down-symbol
Genes (2449): AADAT, AASDH, ABAT, ABCA1, ABCA12, ABCA3, ABCA6, ABCC3, ABCD4, ABHD12, ABHD13, ABHD14B, ABHD15, ABO, ABRACL, ABRAXAS1, ACAN, ACAP2, ACP2, ACP3, ACP5, ACRBP, ACSF2, ACTA2, ACTG2, ACTL6A, ACVR2B, ADA2, ADAM10, ADAM12, ADAM28, ADAM9, ADAMDEC1, ADAMTS10, ADAMTS12, ADAMTS14, ADAMTS16, ADAMTS17, ADAMTS18, ADAMTS2, ADAMTS6, ADAMTSL3, ADAP2, ADARB1, ADCY7, ADGRA2, ADGRE2, ADGRG5, ADPGK, ADPRH, AFAP1, AGBL2, AGPS, AHR, AIDA, AIF1, AKAP11, AKAP3, AKAP5, AKAP7, AKAP9, AKIP1, AKR1E2, AKT3, ALDH1A1, ALDH1L2, ALDH3B1, ALDH7A1, ALG1, ALG5, ALG6, ALLC, ALMS1, ALOX15B, ALOX5, AMDHD2, AMER1, AMMECR1, AMPD3, ANGPT1, ANGPTL1, ANKIB1, ANKLE1, ANKMY1, ANKRD26, ANKRD35, ANKRD44, ANKRD49, ANKRD50, ANKS6, ANLN, ANO3, ANP32E, ANPEP, ANTXR1, ANXA4, AOAH, AP1G2, AP1S1, AP1S2, AP3B1, AP3M1, AP3S1, AP4E1, APAF1, APBA1, APC, APLF, APLNR, APOBEC3B, APOBEC3G, APOBEC3H, APOC1, APOC2, APOC4, APOE, APOL4, APOL6, ARFGAP1, ARFGEF1, ARFIP1, ARHGAP11A, ARHGAP15, ARHGAP18, ARHGAP22, ARHGAP24, ARHGAP25, ARHGAP28, ARHGAP30, ARHGAP33, ARHGAP4, ARHGAP45, ARHGAP6, ARHGDIB, ARHGEF18, ARHGEF19, ARHGEF25, ARHGEF39, ARHGEF40, ARID4A, ARL10, ARL11, ARL16, ARL4C, ARL6IP1, ARMC1, ARMC7, ARNT, ARPC5, ARRB1, ARSA, ARSB, ARSD, ARSI, ARSJ, ASAP3, ASB13, ASB7, ASCC3, ASIC1, ASPHD2, ASPM, ASPN, ASTE1, ATAD2, ATAD5, ATF7IP, ATG12, ATG4C, ATL3, ATM, ATP10D, ATP2B1, ATP6V1B2, ATP7A, ATP8B2, ATP8B4, ATR, ATRX, ATXN1, ATXN3, ATXN7L1, AURKA, AURKB, B3GALNT1, B3GALT2, B3GNT9, BAG4, BAHCC1, BAIAP2L1, BAMBI, BANK1, BARD1, BASP1, BATF, BAZ2B, BBC3, BBOF1, BBS10, BBS2, BBS7, BBX, BCAS4, BCAT1, BCL2L14, BDP1, BEND6, BET1, BGN, BICC1, BIN2, BIRC5, BLM, BLNK, BLTP1, BLTP3A, BLTP3B, BMF, BMP1, BMP2K, BMPER, BNC2, BOD1L1, BORA, BPIFB3, BPTF, BRCA1, BRCA2, BRI3BP, BRIP1, BROX, BRWD3, BSN, BST2, BTBD3, BTLA, BUB1, BUB1B, C1GALT1, C1GALT1C1, C1QA, C1QB, C1QC, C1QTNF5, C1QTNF6, C1S, C2CD2L, C2CD5, CA12, CA5B, CA9, CABCOCO1, CABLES1, CACNA1F, CACNB3, CACNB4, CADPS2, CALCRL, CALHM2, CALHM5, CAMKK1, CAND1, CAPG, CAPN3, CAPN6, CAPN7, CAPZA1, CARD11, CARD9, CARMIL1, CARMIL2, CASP12, CASP2, CASP3, CASP5, CASP8AP2, CATSPERG, CBL, CBS, CBX2, CBX5, CBX6, CC2D2A, CCDC102B, CCDC110, CCDC112, CCDC117, CCDC120, CCDC121, CCDC14, CCDC150, CCDC171, CCDC18, CCDC191, CCDC28B, CCDC6, CCDC77, CCDC80, CCDC82, CCDC88A, CCDC88B, CCDC88C, CCL15, CCL18, CCL26, CCN4, CCNA2, CCNB1, CCNB2, CCNE1, CCNE2, CCNF, CCNG2, CCP110, CCPG1, CCR6, CD101, CD109, CD163, CD163L1, CD180, CD1B, CD1C, CD1E, CD2, CD200R1, CD22, CD226, CD244, CD276, CD28, CD2AP, CD300C, CD300LF, CD33, CD36, CD37, CD4, CD40LG, CD47, CD48, CD5, CD52, CD68, CD70, CD72, CD83, CD84, CD86, CD93, CD99, CDC20, CDC25B, CDC25C, CDC42BPA, CDC45, CDC50A, CDC6, CDC7, CDCA3, CDCA5, CDCA7, CDCA8, CDCP1, CDH11, CDH18, CDH20, CDH24, CDH3, CDH6, CDK1, CDK19, CDKL2, CEACAM1, CEACAM3, CEMIP, CENPA, CENPC, CENPE, CENPF, CENPI, CENPK, CENPL, CENPM, CENPN, CENPO, CENPQ, CENPT, CENPU, CENPW, CEP128, CEP135, CEP152, CEP162, CEP164, CEP170, CEP250, CEP290, CEP295, CEP350, CEP41, CEP55, CEP57, CEP72, CEP78, CEP89, CEPT1, CETN3, CFAP210, CFAP52, CFB, CFH, CFI, CGN, CHAF1A, CHAF1B, CHD3, CHD9, CHEK2, CHIT1, CHPF2, CHRNA7, CHST1, CHST14, CHST15, CHST6, CHTF18, CIITA, CILK1, CILP2, CIP2A, CKAP2, CKAP2L, CKLF, CKS2, CLCA1, CLCN5, CLEC11A, CLEC12A, CLEC14A, CLEC2B, CLEC6A, CLEC7A, CLIP2, CLIP3, CLMP, CLN5, CLN8, CLSPN, CMKLR1, CMTM3, CMTM6, CMTM7, CMTR2, CNNM2, CNOT6L, CNP, CNPY3, CNPY4, CNRIP1, CNTNAP1, CNTRL, COG6, COL10A1, COL11A1, COL12A1, COL15A1, COL16A1, COL1A1, COL1A2, COL21A1, COL24A1, COL3A1, COL5A1, COL5A2, COL6A1, COL6A3, COL8A1, COL8A2, COLGALT1, COMMD10, COMMD8, CORO1B, CORO2A, COTL1, CPA4, CPAP, CPLANE1, CPM, CPOX, CPQ, CPT1C, CPVL, CR1, CRABP2, CRACR2A, CRB2, CREB1, CREB3L1, CREB3L4, CREBL2, CREG1, CRLF1, CRLF3, CROCC, CRTAP, CRYBG1, CSF1R, CSMD2, CSNK1G1, CSNK1G3, CSPG5, CTBS, CTDSP2, CTDSPL, CTHRC1, CTNS, CTPS2, CTSA, CTSB, CTSC, CTSD, CTSH, CTSO, CTSS, CTTNBP2, CUL4B, CUL9, CWF19L2, CX3CR1, CXCL16, CXCR4, CXCR5, CYB561A3, CYB5D2, CYB5R5, CYBA, CYBB, CYBC1, CYBRD1, CYP1B1, CYP27A1, CYP2C8, CYP39A1, CYP4V2, CYRIB, CYSLTR1, DAB1, DACT3, DAP, DAPK1, DBF4B, DCAF17, DCBLD2, DCK, DCLRE1A, DCLRE1B, DCLRE1C, DCP2, DCT, DDB2, DDIAS, DDR2, DDX11, DDX60L, DEF6, DENND1C, DENND2D, DENND4C, DEPDC1, DEPDC1B, DEPDC7, DESI2, DEUP1, DGKE, DGKH, DHDH, DHFR, DHFR2, DIAPH2, DIAPH3, DICER1, DIPK1A, DIRAS2, DIS3, DKK2, DLEU7, DLG4, DLGAP1, DLGAP5, DMTF1, DMXL2, DNAH8, DNAJB14, DNAJC10, DNAJC13, DNAJC18, DNAJC22, DNAJC6, DNAL4, DNASE1, DNASE1L1, DNASE2, DNASE2B, DNM1, DNMT1, DNMT3A, DNMT3B, DOCK10, DOCK11, DOCK2, DOCK8, DOK1, DOP1B, DPEP1, DPP4, DPY19L3, DPY19L4, DPYD, DPYSL3, DRAM1, DRAXIN, DRC10, DRD1, DRD4, DRP2, DSCC1, DSE, DSEL, DTL, DTNB, DTWD1, DTYMK, DUSP18, DYNC2H1, DYNLT3, DYRK2, DYRK4, DZIP1, E2F1, E2F2, E2F7, ECM1, ECM2, ECT2, EDEM1, EDEM2, EDEM3, EEA1, EEIG2, EFCAB11, EFEMP1, EFHC1, EFNA2, EFNB3, EFS, EHBP1, EHMT2, EIF2AK2, ELFN2, ELK4, ELMO1, ELMOD2, ELN, ELOVL2, ELOVL4, EME1, EMID1, EMILIN1, ENC1, ENPP1, ENPP2, ENTPD7, EPCAM, EPG5, EPHA3, EPHB2, EPHB3, EPHX4, EPOR, EPS15, EPS8, ERBIN, ERCC4, ERCC6L, ERI2, ERMAP, ERP27, ESCO2, ESPL1, ETAA1, ETHE1, ETV4, EVA1B, EVI2A, EVI2B, EVI5, EXO1, EXO5, EXOC1, EXOC3L2, EXOC5, EXOC6, EXPH5, EXTL2, EZH2, F13A1, FADD, FADS2, FAM111A, FAM111B, FAM114A1, FAM124B, FAM131B, FAM13C, FAM161A, FAM167B, FAM168A, FAM171A1, FAM171A2, FAM171B, FAM20C, FAM228B, FAM234B, FAM53B, FAM76B, FAM78A, FAM8A1, FAM91A1, FANCA, FANCC, FANCF, FANCI, FANCM, FAP, FARP1, FAT1, FAT4, FATE1, FBLIM1, FBLN7, FBN1, FBXL19, FBXL8, FBXO2, FCER1A, FCER1G, FCGR1A, FCGRT, FCHO2, FCHSD1, FCRL3, FCRL5, FEN1, FER, FGD1, FGD2, FGD3, FGD6, FGF13, FGFR2, FHAD1, FHDC1, FHL5, FIG4, FIGNL1, FKBP10, FKBP11, FKBP1B, FKBP7, FKBP9, FLRT2, FLT3, FLT4, FLVCR2, FMN1, FMNL2, FMO1, FMO4, FMO5, FN1, FNBP1, FNDC1, FOLR1, FOLR2, FOXC2, FOXM1, FOXP1, FOXRED2, FOXS1, FRMD4B, FRMPD3, FRRS1, FRYL, FSCN1, FSD1, FSD1L, FSTL1, FTL, FUCA1, FUCA2, FUT8, FXYD5, FYB1, FZD2, FZD8, G2E3, GAB3, GABPA, GABRA5, GAL3ST4, GALNT1, GALNT10, GALNT12, GALNT5, GALNT6, GALNT7, GAS1, GAS2, GAS2L3, GASK1B, GBA1, GCC2, GCNT1, GDF15, GDPD1, GEMIN6, GEN1, GFI1, GFPT1, GFRA3, GGA2, GGACT, GIMAP1, GIMAP2, GIMAP4, GIMAP7, GIMAP8, GIN1, GINS1, GINS2, GINS4, GIT2, GJA5, GJB2, GLA, GLB1L, GLCE, GLDC, GLI1, GLI2, GLI3, GLIPR1L2, GLIS1, GLMP, GLT8D2, GM2A, GMCL1, GMNN, GNAI3, GNAL, GNB4, GNG11, GNG2, GNPDA1, GNPTAB, GNS, GOLGB1, GOLM1, GOLPH3L, GOLT1B, GPATCH11, GPC6, GPNMB, GPR141, GPR153, GPR161, GPR162, GPR173, GPR176, GPR180, GPR34, GPR63, GPR68, GPRIN3, GPSM2, GPX7, GPX8, GRAMD2A, GRAP, GRAP2, GRB2, GREM1, GREM2, GRHL1, GRIK5, GRIN2D, GRM4, GRN, GSDMA, GSDME, GSG1, GTF2A1, GTF2A1L, GTF2E1, GTF3C3, GTPBP10, GTSE1, GUCY1A1, GUCY1A2, GUCY2D, GVQW3, GXYLT2, GZMA, GZMB, H2AC15, H2BC12, H2BC9, HAAO, HACD3, HACD4, HAPLN3, HARBI1, HASPIN, HAUS2, HAUS4, HAVCR2, HCN3, HCST, HDAC10, HEATR5A, HELLS, HEPH, HERC4, HES5, HEXA, HFE, HFM1, HGF, HHAT, HHEX, HHIPL1, HIPK1, HJURP, HK3, HLTF, HMCN1, HMGN1, HMMR, HMOX1, HNMT, HOMER3, HOXA3, HOXB2, HOXB6, HPS1, HPS3, HPS4, HPSE, HROB, HS2ST1, HSD11B2, HSD17B14, HSD17B6, HSDL1, HSPG2, HTR1B, HTR2A, HTRA1, HVCN1, ID4, IDH1, IFFO1, IFI30, IFI44, IFI44L, IFNAR1, IFT140, IFT172, IFT20, IFT52, IFT70A, IFT80, IFT81, IGDCC4, IGF1, IGF2BP3, IGFBP4, IGFLR1, IGSF6, IGSF9, IKBIP, IKBKE, IKZF1, IL10, IL10RA, IL16, IL18, IL21R, IL27RA, IL2RA, IL2RB, IL33, INA, INAVA, INCENP, ING2, INKA1, INPP5D, INPP5F, INSRR, INTS14, INTS2, INTS6L, INTS8, INTU, INVS, IPMK, IQGAP1, IQGAP2, IQGAP3, IQSEC2, IRAG2, IRAK1BP1, IRAK4, IREB2, IRF4, IRF5, IRF8, ISLR2, ITGA1, ITGA11, ITGA4, ITGAL, ITGAM, ITGAX, ITGB2, ITGB3BP, ITM2C, ITPR2, ITPRIPL1, ITSN1, JHY, JKAMP, JPH3, JRK, JRKL, KATNAL1, KATNBL1, KAZALD1, KCNB1, KCND1, KCNE3, KCNJ1, KCNK13, KCNK5, KCNK6, KCNMB1, KCNMB3, KCNMB4, KCNQ4, KCNS3, KCNT2, KCTD14, KCTD18, KDELR3, KDM4A, KERA, KIAA0586, KIAA0930, KIAA1549, KIAA1671, KIAA1755, KIAA2012, KIF11, KIF14, KIF15, KIF18A, KIF18B, KIF20A, KIF20B, KIF21B, KIF22, KIF23, KIF24, KIF26A, KIF26B, KIF2A, KIF2C, KIF3B, KIF3C, KIF4A, KIFC1, KIRREL1, KISS1R, KIT, KLHL11, KLHL28, KLHL42, KLHL6, KLHL8, KLRG1, KLRK1, KMO, KMT2A, KMT5C, KNL1, KNTC1, KRABD3, KRAS, KRT80, KSR1, L3MBTL3, LACC1, LAMA3, LAMA4, LAMP1, LAMP3, LAPTM5, LAT, LAT2, LAYN, LCA5, LCK, LCOR, LCORL, LCP1, LCTL, LDAH, LGALS3, LGALS3BP, LGI2, LGMN, LHFPL2, LHX6, LIG1, LILRA6, LILRB3, LILRB4, LIMK1, LIN9, LIPA, LIPT2, LIX1, LIX1L, LLGL1, LMAN1, LMBR1L, LMBRD2, LMNTD2, LMO2, LNX2, LOX, LOXL1, LOXL2, LOXL3, LPAR5, LPIN3, LPXN, LRCH2, LRFN2, LRFN3, LRFN4, LRIF1, LRP1, LRP11, LRP8, LRR1, LRRC15, LRRC17, LRRC25, LRRC40, LRRC45, LRRC58, LRRC61, LRRC63, LRRC73, LRRC75A, LRRC8D, LRRCC1, LRRIQ3, LRRK1, LRRK2, LRRN2, LRRN4, LSM11, LSP1, LTBP2, LTN1, LUM, LURAP1L, LXN, LY86, LY96, LYL1, LYPLAL1, LYSMD2, LYST, LYZ, MAD2L1, MAF, MAFB, MAGED4B, MAGEL2, MALL, MAMDC4, MAML2, MAML3, MAN1A2, MAN1C1, MAN2A1, MAN2B2, MANBA, MANEA, MAP1B, MAP2, MAP2K6, MAP3K1, MAP3K2, MAP3K7CL, MAP3K9, MAP4K1, MAPK12, MARCHF1, MARCHF8, MARCKS, MARCKSL1, MARCO, MARVELD1, MASTL, MAZ, MBD4, MBLAC2, MBNL3, MBOAT1, MBP, MBTD1, MBTPS2, MCF2, MCM10, MCM2, MCM3, MCM5, MCM6, MCM7, MCUB, MDFI, MDFIC, MDK, MECOM, MED12L, MED18, MED23, MEF2C, MEIS3, MELK, MELTF, MEOX2, MESD, MESP2, MEST, METTL14, METTL18, METTL4, MEX3A, MEX3B, MFAP2, MFAP3, MFAP3L, MFNG, MFSD1, MFSD12, MGA, MGAT4A, MICAL1, MICALL2, MIGA1, MILR1, MIS18BP1, MITD1, MKI67, MKX, MLH3, MLLT11, MLPH, MMP11, MMP12, MMP14, MMP15, MMP16, MMP2, MMP21, MMP23B, MMP7, MMS22L, MN1, MNMIP1, MNS1, MOB1A, MOSPD2, MPEG1, MPHOSPH9, MPO, MPP1, MPZL1, MRC1, MRC2, MRE11, MRTFB, MS4A1, MS4A14, MS4A4A, MS4A7, MSH2, MSL3, MSR1, MTBP, MTCL1, MTCL2, MTERF1, MTF2, MTFR2, MTHFR, MTMR11, MTMR2, MTMR4, MTSS1, MVB12B, MXD3, MXD4, MXRA5, MXRA8, MYBL2, MYCBP2, MYH10, MYH15, MYO1A, MYO1B, MYO1D, MYO3A, MYO5A, MYO7A, MYO9A, MYOF, MYORG, MYOZ3, MYRF, MYRFL, N4BP2, NAA16, NAAA, NAALADL1, NAGLU, NAGPA, NAT1, NAV1, NAV3, NBEAL1, NCAPD2, NCAPG, NCAPG2, NCK1, NCKAP1L, NDC80, NDE1, NECAP2, NECTIN1, NEDD1, NEIL3, NEK2, NEK6, NEK8, NEMF, NEMP1, NEMP2, NEURL1B, NFAM1, NFASC, NFATC3, NFATC4, NFE2L3, NFIB, NFXL1, NHEJ1, NHLRC3, NHS, NHSL2, NHSL3, NID2, NIN, NINJ2, NIPSNAP1, NKTR, NLGN2, NLRC4, NLRP1, NME7, NMI, NNAT, NNMT, NOTCH3, NPAS1, NPC2, NPHP3, NPL, NR1H3, NR2C2, NR2F1, NR2F2, NRARP, NRAS, NREP, NRK, NRP1, NRROS, NSD1, NSL1, NT5DC2, NT5E, NUCB2, NUDT12, NUDT18, NUF2, NUP43, NUSAP1, NXT2, NYNRIN, OAS2, OAS3, OBI1, OGN, OIP5, OLFML1, OLFML2A, OLFML2B, OLR1, OMD, OPN3, ORC1, ORC2, ORC5, ORC6, OSBPL7, OSBPL8, OSCAR, OSTC, OTUB2, OTUD3, OTULINL, P2RX1, P2RX4, P2RX7, P2RY1, P2RY12, P3H1, P3H3, P3H4, P4HA3, PAAF1, PABPC4L, PACC1, PAEP, PAFAH1B3, PAFAH2, PAN3, PAPSS1, PAPSS2, PAQR3, PAQR4, PAQR7, PAQR8, PARP11, PARP12, PARP8, PARP9, PARPBP, PARVG, PBK, PCDH10, PCDH12, PCDH17, PCDH18, PCDHA5, PCED1B, PCK2, PCLAF, PCNA, PCOLCE, PCSK5, PCSK9, PCYOX1, PCYOX1L, PDCD10, PDE1B, PDE5A, PDE7B, PDE8B, PDGFC, PDGFRL, PDIA4, PDIA5, PDIK1L, PDLIM2, PDP2, PDS5A, PDS5B, PDXK, PEAK1, PEG3, PGAP1, PGM2L1, PGM3, PHETA1, PHETA2, PHF19, PHF3, PHF6, PHF7, PHIP, PHLDB3, PI15, PI3, PIANP, PIAS1, PIDD1, PIEZO2, PIGB, PIGC, PIGN, PIGV, PIK3AP1, PIK3C2A, PIK3C2B, PIK3CD, PIK3CG, PIK3R2, PIK3R5, PIK3R6, PIKFYVE, PILRA, PIMREG, PKD1L3, PKIB, PKMYT1, PKN2, PLA2G15, PLA2G2D, PLA2G4A, PLA2G7, PLBD2, PLCB2, PLCB3, PLCE1, PLCG2, PLD4, PLEKHF2, PLEKHN1, PLK1, PLK4, PLOD2, PLOD3, PLSCR4, PLTP, PLVAP, PLXDC2, PLXNA3, PLXNB2, PLXNC1, PLXND1, PNPLA6, POC1A, POC5, POFUT2, POGLUT1, POGLUT2, POLA1, POLD3, POLE, POLE2, POLH, POLI, POLK, POLM, POLN, POLQ, PON2, POSTN, POT1, POU2F2, PPIB, PPIC, PPIP5K2, PPM1E, PPM1M, PPP1R16B, PPP1R21, PPP1R9B, PPP2R5E, PPP4R3B, PPT1, PPWD1, PRAG1, PRCP, PRDM10, PRDX1, PRDX4, PREX1, PREX2, PRIM1, PRIMPOL, PRKACB, PRKCB, PRKD3, PRKX, PRMT3, PROS1, PRR11, PRR12, PRR14L, PRR15, PRR5L, PRRG4, PRRT2, PRRT3, PRRX1, PRRX2, PRSS16, PRSS35, PRSS53, PSAP, PSIP1, PSRC1, PSTPIP1, PTAFR, PTBP3, PTGFR, PTK2B, PTK7, PTPN18, PTPN22, PTPN4, PTPN5, PTPN6, PTPN7, PTPRC, PTPRCAP, PTPRJ, PTPRN, PTPRO, PTPRS, PTPRT, PTTG1, PUS10, PUS7L, PWWP2A, PXDN, PXYLP1, PYCARD, PYCR1, PYHIN1, QSER1, RAB11FIP1, RAB15, RAB23, RAB32, RAB3C, RAB3IL1, RAB42, RAB8A, RAB8B, RABIF, RAC3, RACGAP1, RAD18, RAD51, RAD51AP1, RAD54B, RAD54L, RAI14, RAP2B, RAP2C, RARG, RARRES1, RASA1, RASA4B, RASAL1, RASSF2, RASSF6, RASSF9, RBBP9, RBL1, RBM12B, RBM41, RBM43, RBM45, RBM47, RBP5, RBPJ, RCAN3, RCN1, RCN2, RCN3, RECQL4, REEP4, RELCH, RELL2, REM1, RENBP, RESF1, REST, RETREG2, RFC1, RFC3, RFC5, RFTN2, RFWD3, RFX7, RGL1, RGL3, RGS10, RGS18, RGS22, RGS7, RHBDF2, RHBDL2, RHNO1, RHOBTB1, RIF1, RIMS3, RMI1, RMI2, RNASE6, RNASEH2B, RNASEL, RNASET2, RNF135, RNF166, RNF170, RNF212, RNF213, RNF26, RNFT1, RNPEP, ROBO1, ROR2, RP2, RPAP2, RPAP3, RPE, RPGRIP1L, RPS6KA1, RRM2, RRM2B, RSBN1L, RSKR, RSRC1, RTKN2, RTN1, RTN4R, RUFY1, RUFY2, RUFY4, RUNX1, RUNX2, RWDD2A, S100A11, S100PBP, SAC3D1, SACM1L, SAMD11, SAMD9L, SAMHD1, SAMTOR, SANBR, SAPCD2, SASS6, SAT1, SBNO1, SCARA3, SCARB2, SCIN, SCLT1, SCPEP1, SCRN3, SCUBE3, SDC1, SDC2, SDC3, SDCCAG8, SEC24D, SEL1L, SEL1L3, SEMA3A, SEMA4F, SEMA6A, SENP7, SEPSECS, SEPTIN11, SEPTIN4, SEPTIN7, SERPINE2, SERPINF1, SERTAD4, SESN3, SETBP1, SETX, SEZ6L2, SFR1, SFRP2, SFRP4, SFXN1, SFXN3, SGIP1, SGO1, SGO2, SGPL1, SGPP1, SGSH, SH2D4A, SH2D6, SH3BGRL, SH3PXD2A, SH3PXD2B, SHANK1, SHCBP1, SHKBP1, SHLD2, SHPK, SHPRH, SHTN1, SIDT1, SIGLEC1, SIGLEC5, SIPA1, SIPA1L1, SIRPB2, SIRT7, SIT1, SIX2, SKA1, SKA3, SKAP2, SKIDA1, SKP2, SLAMF6, SLAMF7, SLAMF8, SLAMF9, SLC10A7, SLC12A9, SLC15A4, SLC16A13, SLC16A5, SLC17A5, SLC17A9, SLC18B1, SLC19A1, SLC1A4, SLC22A15, SLC23A2, SLC24A1, SLC24A3, SLC25A13, SLC25A24, SLC25A53, SLC26A11, SLC26A2, SLC27A3, SLC27A4, SLC29A3, SLC2A10, SLC30A4, SLC31A1, SLC35A5, SLC35B3, SLC35B4, SLC35D4, SLC35E2B, SLC35E3, SLC35F6, SLC35G1, SLC36A1, SLC37A2, SLC38A10, SLC38A11, SLC38A5, SLC38A6, SLC38A7, SLC38A9, SLC39A10, SLC39A11, SLC39A6, SLC40A1, SLC41A2, SLC43A1, SLC44A1, SLC44A3, SLC44A5, SLC45A3, SLC46A1, SLC47A1, SLC52A1, SLC5A10, SLC66A3, SLC6A6, SLC6A9, SLC7A7, SLC7A8, SLC7A9, SLC8B1, SLC9A5, SLC9A7, SLC9A9, SLCO2B1, SLF2, SLFN12L, SLIT2, SLX4, SLX4IP, SMAD9, SMARCA1, SMARCAD1, SMARCAL1, SMC2, SMC3, SMC4, SMC5, SMC6, SMCHD1, SMIM13, SMIM14, SMO, SMPD2, SMPD3, SMPDL3A, SMUG1, SNAI2, SNCAIP, SNX10, SNX14, SNX2, SNX27, SNX29, SNX30, SNX6, SOAT2, SOCS6, SORD, SOWAHD, SOX4, SP140, SPAG5, SPARC, SPAST, SPATA7, SPATS2, SPC24, SPC25, SPDL1, SPG11, SPICE1, SPIDR, SPIN1, SPIN4, SPINT1, SPOCD1, SPON1, SPON2, SPOPL, SPP1, SRBD1, SRGAP3, SRPX2, SS18L1, SSC5D, SSR1, SSUH2, SSX2IP, ST3GAL2, ST3GAL5, ST8SIA4, STAB1, STAC3, STAG2, STAM2, STAMBPL1, STARD5, STARD9, STAT2, STEAP1, STEAP2, STEAP3, STIL, STK26, STK32B, STK38, STK4, STMN1, STS, STX6, STX7, STXBP2, STXBP3, STXBP4, STXBP5, SUFU, SULF1, SUMF1, SUSD1, SUSD2, SUSD3, SUSD4, SWT1, SYDE1, SYK, SYNGAP1, SYNJ1, SYT11, SYT16, SYTL2, TACC3, TACR2, TAF1B, TAFA3, TAOK3, TARBP1, TARBP2, TAS1R1, TASOR, TBC1D12, TBC1D14, TBC1D23, TBC1D2B, TBC1D32, TBC1D5, TBC1D8B, TBCCD1, TBK1, TBL1XR1, TBX18, TBX2, TBXAS1, TCEAL9, TCEANC2, TCF19, TCF7, TCIRG1, TCN2, TCTN1, TDRD6, TEC, TECPR2, TEDC2, TENM4, TERB1, TESK2, TET1, TET2, TEX14, TFEC, TGDS, TGFB3, TGFBI, TGFBR1, THBS2, THBS3, THEMIS, THSD1, THSD7A, THY1, TIA1, TICRR, TIFAB, TIGD2, TIGD6, TIMELESS, TIMP2, TIPE1, TIPE2, TIPE3, TIRAP, TK1, TK2, TKT, TLK1, TLL1, TLR1, TLR3, TLR5, TLR6, TLR7, TM4SF19, TMC8, TMED3, TMED5, TMED8, TMEM102, TMEM106A, TMEM119, TMEM121, TMEM138, TMEM14A, TMEM156, TMEM167A, TMEM168, TMEM177, TMEM181, TMEM187, TMEM191C, TMEM200A, TMEM200B, TMEM243, TMEM254, TMEM255A, TMEM26, TMEM260, TMEM263, TMEM268, TMEM273, TMEM35A, TMEM35B, TMEM37, TMEM45A, TMEM51, TMEM63A, TMEM67, TMEM68, TMEM86A, TMEM87B, TMEM92, TMEM98, TMF1, TMIGD3, TMOD2, TMOD3, TMPO, TMPRSS13, TMSB10, TMSB15A, TMSB4X, TMTC3, TMTC4, TMX1, TMX3, TNFRSF11A, TNFRSF14, TNFRSF21, TNFRSF25, TNFSF10, TNFSF11, TNFSF12, TNFSF13B, TNFSF18, TNFSF8, TNIP3, TNKS2, TNNI2, TNPO1, TNRC18, TNRC6A, TNS3, TONSL, TOP2A, TOR1B, TOR2A, TOR4A, TP53, TP53I3, TP53INP1, TPBGL, TPCN2, TPP1, TPX2, TRAF3IP3, TRAIP, TRAM1, TRAM2, TRANK1, TRAPPC11, TREM2, TRERF1, TREX1, TRIAP1, TRIL, TRIM36, TRIM38, TRIM46, TRIM52, TRIM59, TRIM6, TRIM65, TRIM67, TRIM68, TRIP11, TRIP13, TRIP6, TRMT13, TRMT1L, TRNP1, TROAP, TRPA1, TRPC3, TRPC6, TRPM2, TRPS1, TRPV2, TRPV4, TSHZ3, TSPAN15, TSPAN2, TSPAN4, TTC13, TTC14, TTC28, TTC3, TTC31, TTC7A, TTC9C, TTF2, TTK, TTLL4, TTYH3, TUBA1A, TUBD1, TULP2, TWF1, TWSG1, TXNDC16, TXNDC5, TXNDC9, TYMS, TYRO3, TYROBP, UACA, UBA6, UBA7, UBASH3A, UBE2C, UBE2T, UBLCP1, UBN2, UFL1, UGGT1, UGGT2, UHMK1, UHRF1, ULK2, UNC119B, UNC5B, UNC93B1, UPK3A, USP1, USP33, USP45, USP48, UST, UTP14C, UVSSA, VAMP4, VAMP8, VANGL1, VANGL2, VASH1, VASH2, VAT1, VAV3, VCF2, VCPIP1, VDR, VGLL3, VIM, VMO1, VPS13A, VPS13C, VPS33B, VPS41, VPS50, VSIG10, VSIG4, WAS, WASF2, WASF3, WASHC4, WASHC5, WDFY4, WDHD1, WDR11, WDR19, WDR35, WDR5B, WDR6, WDR76, WDR81, WDR91, WHRN, WIPF1, WNT4, WRAP73, WRN, WSCD1, XKR8, XPO1, XPOT, XRCC3, XRN1, XYLB, YIPF5, ZBED3, ZBED8, ZBP1, ZBTB12, ZBTB14, ZBTB24, ZBTB25, ZBTB33, ZBTB34, ZBTB41, ZBTB6, ZC3H12D, ZC3HAV1, ZC3HAV1L, ZCCHC24, ZCCHC7, ZDHHC12, ZDHHC20, ZEB2, ZFC3H1, ZFHX3, ZFHX4, ZFP14, ZFP30, ZFP36L1, ZFP37, ZFP41, ZFP42, ZFP64, ZFP90, ZFYVE16, ZFYVE26, ZGRF1, ZHX1, ZKSCAN3, ZKSCAN4, ZKSCAN7, ZKSCAN8, ZMAT3, ZMYM1, ZMYM2, ZMYM3, ZMYM4, ZMYM5, ZMYM6, ZMYND15, ZNF10, ZNF107, ZNF114, ZNF124, ZNF136, ZNF148, ZNF180, ZNF182, ZNF184, ZNF197, ZNF2, ZNF213, ZNF215, ZNF221, ZNF230, ZNF236, ZNF25, ZNF251, ZNF254, ZNF260, ZNF280D, ZNF30, ZNF311, ZNF322, ZNF334, ZNF33B, ZNF341, ZNF343, ZNF345, ZNF354A, ZNF37A, ZNF391, ZNF423, ZNF425, ZNF432, ZNF436, ZNF445, ZNF449, ZNF45, ZNF462, ZNF467, ZNF470, ZNF471, ZNF490, ZNF501, ZNF510, ZNF516, ZNF518A, ZNF521, ZNF526, ZNF530, ZNF546, ZNF549, ZNF554, ZNF571, ZNF572, ZNF595, ZNF596, ZNF605, ZNF607, ZNF608, ZNF613, ZNF615, ZNF616, ZNF618, ZNF619, ZNF621, ZNF627, ZNF638, ZNF669, ZNF680, ZNF696, ZNF703, ZNF704, ZNF710, ZNF713, ZNF75D, ZNF782, ZNF789, ZNF790, ZNF792, ZNF808, ZNF821, ZNF827, ZNF836, ZNF84, ZNF852, ZNF862, ZNF879, ZNF91, ZRANB3, ZSCAN20, ZSCAN22, ZSCAN29, ZWILCH, ZWINT

Column: 12872_2022_2841_MOESM3_ESM.xlsx-all_genes-7_d_vs_28_d_up; 12872_2022_2841_MOESM3_ESM.xlsx-IA_7d_vs_28d_up-symbol
Genes (40): ABRACL, ACSL5, ARG2, ARRB2, BEST1, BUB1B, CDCA5, CENPE, CSF2RB, DHDH, DRAXIN, EZH2, FMN1, GGACT, GIMAP4, GMIP, GRHL1, GRM4, GSDMA, HCLS1, HMGA1, HNMT, IDH1, KCNJ1, KCNK13, LRRC61, MIS18BP1, N4BP3, NAALADL1, NDC80, NDNF, PF4V1, RGL3, SCN10A, SCN2A, SNX20, ST8SIA4, VAV3, WAS, WDR76

Column: 12872_2022_2841_MOESM3_ESM.xlsx-all_genes-7_d_vs_28_d_down; 12872_2022_2841_MOESM3_ESM.xlsx-IA_7d_vs_28d_down-symbol
Genes (57): ACTC1, ADRB1, ART5, ATP9A, BGN, CABLES1, CASQ1, CCDC146, CDH17, CLU, COLGALT2, COX7A1, DACT3, DKK2, DKK3, DNAAF3, DNAJB5, DTNA, FAM131C, FSD2, FXYD6, FYB2, GPC1, GPT, GZMK, IGF2, IRS1, IRX5, ITGB1BP2, ITGB4, KCNH5, KLHL29, LPL, LRRC26, MEOX1, MRGPRF, NFASC, NTN4, NUP62CL, PCDHB16, PIGR, RBFOX1, RBFOX3, REP15, RHOD, ROPN1, SGCG, SLC25A53, SLC4A3, SRPK3, SYT9, TNNC1, TRIM29, TTC9, VXN, WFIKKN2, XKR4
